Paper: PMC10304191
Gene lists read by software from the paper's tables and supplementary files (Rummagene). Names were converted to human gene symbols, whatever the organism studied; row order is not kept.

Column: toxics-11-00482.pdf-1-Unnamed_0
Genes (6): ERCC2, GCLC, GCLM, GPX4, GSTM1, GSTT1
